Paper: PMC9043652
Gene lists read by software from the paper's tables and supplementary files (Rummagene). Names were converted to human gene symbols, whatever the organism studied; row order is not kept.

Column: Table_2.xlsx-ProGeo-neo-Unnamed_1
Caption: used as the target sequence library and obtained 26 peptides by BLASTdb filtering (26/369) (**Table S2**)  Click here for additional data file
Genes (181): GIMAP6, FYCO1, HEATR1, SUPT6H, AKR1A1, SCN3A, ADPGK, PLIN3, CDCA2, COPZ1, NUF2, PUS3, SERPINB8, GART, RBM19, OGT, ACIN1, PSMB2, PAK2, ENO2, SMC6, ECH1, DNTT, MED12, WDR62, MRPS27, PFAS, SPTBN1, XPO5, CAMKK2, DPP3, PAF1, SF3A1, COPS3, RBBP4, HEXA, HAUS3, MRPL30, SMCHD1, MEAK7, CHD4, RPS3, UQCRC2, TBC1D24, PRC1, CIZ1, SREBF2, CHST12, MTHFD1, ACOX1, TFRC, MCMBP, POLR1A, PSMD4, IGF2R, DDRGK1, SASH3, AARS2, WASHC4, SAMM50, ZC3H13, HK2, RUVBL2, WNK1, KDM3B, MAP4, CHCHD6, MCM4, BRD4, AP1B1, CEBPZ, ERAP1, YTHDC2, MRPL10, C5orf22, GFM1, ARL3, GNL3, OGDH, SETD2, HTT, WDR36, EIF2A, COG5, SFXN2, SCFD1, JPT1, HIBCH, SYNE2, DNAJC10, DDX31, TCF25, ITGA4, LRPPRC, GGA2, UTP20, RRP9, ZNF830, TRAF3IP3, TBC1D4, GOLGA3, PA2G4, WASHC2A, SRP54, SAXO6, CTCF, SMARCC2, MCM7, CKAP5, LZIC, FMC1, PRKCSH, SORBS3, ATF7IP, XPC, GM2A, BRCA1, ZFYVE16, AURKB, HADHA, NUP88, PNO1, EIF3A, NSMCE1, SLC1A5, SLK, PSMB4, KIF5B, TASOR2, PRUNE1, GMPPB, EEF2, SF3B1, TUBA1A, TPT1, NUTF2, NCAPD2, TIMELESS, RNF214, NUBP1, SGO2, TSC1, TRAPPC8, CPPED1, VPS33B, NBEA, CBR4, PDLIM5, PDCD6IP, CASP3, ERI1, ATIC, SRP14, GCAT, CRKL, MTHFSD, MROH1, GRK2, RPL23, HDLBP, KNL1, IFITM1, RAD18, SMAD3, ELP2, JPT2, CTC1, NUP214, CHCHD3, HK1, ITPR3, GBE1, GLRX3, RNASEL, MAPK14, MMUT, BID, ASAH1, ESPL1, TTC4, CPAP

Column: Table_1.xlsx-113_candicate_neoantigens-Unnamed_1
Caption: The matching degree of candidate neoantigen and target sequences ranged from 50% to 80% (**Table S1**)  Click here for additional data file
Genes (113): TBL2, NLRP1, MYCBPAP, AKR1C3, CCDC28A, CHST15, NUP214, ESRP2, ABCA2, STRN3, MED13, GAK, PTK7, MYADM, USP15, FKBP15, ADGRL3, MYCBP2, TRRAP, FZD6, CLMP, TRIAP1, MRGBP, FAM171B, FARS2, UBE3C, FLII, CHST2, NCOA6, TRAPPC9, RBBP5, ECE1, MTHFD1L, TMEM125, DPY19L3, COPZ1, IQGAP3, NRBP2, ZNF33A, FADS2, DSP, SNX19, AKT2, ACOT8, CHMP2B, ATG2B, BEND3, DNPH1, MAP4K1, FANCG, CYP2R1, MLXIP, PLEKHG4, BRPF1, BCAR1, DOHH, LTN1, CDCA2, NPHP4, LIG3, DLST, CDK5R1, C14orf93, FURIN, SEC23IP, MED14, PADI1, CRYBG3, AASDH, HSPH1, FMO4, ADCY9, CAD, MTOR, NID1, ATP6V0A2, WSB2, MROH7, KIF23, ALMS1, ITGB1, EPB41L1, ARID1B, IFTAP, C17orf58, ACP2, SMTN, NUMB, DDX19B, MYO1B, NVL, CTNS, URGCP, COL12A1, PAQR7, RAPGEF2, TMCO1, LNPEP, AMPD2, ATN1, VIRMA, DALRD3, SLC75A1, MIDEAS, SLC25A30, CEPT1, FAT1, KIAA1958, PKP2, MAPK13, ALKBH1, KLF4, ATXN10
